Paper: PMC11339390
Gene lists read by software from the paper's tables and supplementary files (Rummagene). Names were converted to human gene symbols, whatever the organism studied; row order is not kept.

Column: 41467_2024_51611_MOESM1_ESM.pdf-47-RORβ
Genes (9): CSNK1E PER3 CRY2 CLOCK PER1 DBP CSNK1D CRY1 NPAS2

Column: 41467_2024_51611_MOESM1_ESM.pdf-48-Unnamed_1
Genes (8): PER3 CRY1 CLOCK PER2 NPAS2 BMAL1 CRY2 DBP

Column: 41467_2024_51611_MOESM1_ESM.pdf-48-Unnamed_4
Genes (10): CSNK1D CRY2 CRY1 NPAS2 CSNK1E BMAL1 PER2 CLOCK PER3 DBP

Column: 41467_2024_51611_MOESM1_ESM.pdf-49-Unnamed_9
Genes (5): CSNK1E DBP CRY2 PER2 PER1

Column: 41467_2024_51611_MOESM8_ESM.xlsx-Suppl-Fig_6j-PC_loadings_ToDMR_Paclitaxel
Genes (16): CLOCK DBP RORA CSNK1E RORB NR1D1 NPAS2 CSNK1D BMAL1 CRY1 NR1D2 PER3 PER1 CRY2 RORC PER2
